Paper: PMC2657003 (part 3 of 3)
Gene lists read by software from the paper's tables and supplementary files (Rummagene). Names were converted to human gene symbols, whatever the organism studied; row order is not kept.

Column: pgen.1000414.s002.xls-Sheet1-PROTEIN_B
Caption: network ultimately consists of a total of 3,271 binary connections between the 2,338 proteins (**Table S2**)  Longevity Interaction Network.(0.20 MB XLS)  Click here for additional data file
Genes (1885): A2M, AASS, ABCE1, ABLIM1, ABLIM2, ABR, ABRAXAS2, ACAA2, ACADM, ACADVL, ACAP2, ACAP3, ACAT1, ACIN1, ACKR3, ACLY, ACOX2, ACP5, ACSL3, ACSL6, ACTA2, ACTB, ACTG1, ACTN2, ACTN4, ACTR10, ADAM15, ADAM23, ADAR, ADD1, ADD3, ADGRL1, ADGRL2, ADGRL3, ADRM1, AFDN, AFF2, AGAP2, AGAP3, AGAP4, AGPAT1, AGRN, AHCTF1, AHCYL1, AHR, AKAP1, AKAP12, AKAP13, AKAP5, AKAP9, ALAS1, ALB, ALDH3A2, ALDH6A1, ALDOB, ALDOC, ALG3, AMPD2, ANGPTL2, ANK2, ANK3, ANKHD1, ANKIB1, ANKRA2, ANKRD1, ANKRD11, ANKRD12, ANKRD17, ANKRD24, ANKRD26, ANKRD6, ANKS1A, ANLN, ANP32A, ANP32B, ANP32E, ANXA1, ANXA2, ANXA6, AP1G1, AP2B1, AP3D1, APBA1, APBA2, APBB3, APC, APC2, APH1B, API5, APLP1, APLP2, APOB, APOBR, APOE, APOL1, APOL2, APOL6, APP, APPL1, APPL2, ARAP3, ARCN1, ARF1, ARF3, ARFGAP2, ARFIP1, ARHGAP21, ARHGAP23, ARHGAP32, ARHGAP35, ARHGDIA, ARHGEF1, ARHGEF10, ARHGEF11, ARHGEF12, ARHGEF18, ARID1A, ARL1, ARMC10, ARNT, ARNT2, ARRB2, ASAP2, ASB1, ASH1L, ASPH, ATF4, ATG4B, ATIC, ATM, ATN1, ATP1A2, ATP1A3, ATP1B1, ATP1B2, ATP2A2, ATP2B2, ATP5F1A, ATP5F1B, ATP5IF1, ATP5PD, ATP5PF, ATP6V0C, ATP6V1E1, ATP8B1, ATP9A, ATRN, ATRX, ATXN1, ATXN2L, ATXN3, AUTS2, AXIN2, AZGP1, B2M, B3GAT3, BAG1, BAG3, BAG6, BAIAP2, BASP1, BAZ1B, BAZ2A, BBS2, BCAS1, BCAS2, BCCIP, BCL2L1, BCL7B, BCOR, BDH2, BDP1, BECN1, BEX3, BEX4, BFSP1, BHLHE40, BHLHE41, BICD1, BICD2, BICRAL, BIK, BIN1, BIRC3, BLM, BLNK, BLTP1, BMPR1A, BOC, BPTF, BRD10, BRD4, BRI3, BRPF1, BRWD3, BSN, BTF3, C1QBP, C1S, C3, C4A, C5AR1, C8orf34, CA11, CAB39, CABLES1, CABYR, CACNA1A, CADM1, CADM3, CADPS, CALCOCO2, CALD1, CALM1, CALM2, CALM3, CALR, CAMK1G, CAMK2A, CAMK2G, CAMLG, CAMSAP1, CAMTA1, CAP1, CAPG, CAPNS1, CAPZA1, CASC3, CASP8, CASP8AP2, CASQ1, CAST, CAT, CAVIN1, CAVIN2, CBX1, CCDC191, CCDC22, CCDC7, CCDC88C, CCDC9, CCN1, CCNB1IP1, CCNDBP1, CCNG1, CCNG2, CCNI, CCNT2, CCPG1, CCSER2, CCT2, CCT4, CCT7, CD248, CD55, CDC14B, CDC42BPA, CDC73, CDH13, CDH5, CDK11B, CDK12, CDK16, CDK18, CDK20, CDK5R2, CDK9, CDKN3, CDR2, CDYL, CEACAM1, CEBPZ, CELF3, CELSR2, CENPF, CEP170, CEP170B, CEP350, CEP68, CGGBP1, CGN, CHAF1B, CHD1, CHD1L, CHD2, CHD4, CHD5, CHD6, CHD8, CHEK2, CHERP, CHGA, CHGB, CHMP2A, CHN2, CHSY1, CIPC, CKAP4, CKB, CLASP2, CLCN6, CLDN3, CLDN4, CLIP1, CLIP2, CLIP3, CLMN, CLOCK, CLPB, CLPTM1, CLSTN1, CLSTN3, CLTA, CLTC, CLU, CMYA5, CNBP, CNOT12, CNOT2, CNOT3, CNOT4, CNTN2, CNTROB, COBL, COG3, COG4, COL11A2, COL12A1, COL14A1, COL1A1, COL1A2, COL27A1, COL3A1, COL4A1, COL5A1, COL5A3, COL6A2, COL6A3, COL7A1, COLEC12, COPB1, COPS3, COPS4, COPS5, COX7A2L, CPAP, CPE, CPEB2, CPOX, CPSF1, CPXM1, CR1, CRB2, CREBBP, CRIM1, CRIP2, CRMP1, CRTC1, CRYAB, CS, CSDE1, CSE1L, CSH1, CSH2, CSMD1, CSMD2, CSRP2, CTBS, CTIF, CTNNA1, CTNNA2, CTNNA3, CTNNB1, CTNNBIP1, CTNNBL1, CTNND2, CTSA, CTSB, CTSC, CTSD, CTSZ, CTTNBP2, CUBN, CUL3, CWF19L2, CYP46A1, DAAM2, DAB2, DAB2IP, DAG1, DARS1, DAZAP2, DCHS1, DCLK1, DCTN3, DCTN4, DCTN6, DDX10, DDX17, DDX18, DDX19B, DDX21, DDX24, DDX27, DDX3Y, DDX42, DDX5, DDX50, DENND1C, DENND4A, DENR, DEPDC1B, DES, DGKZ, DHCR24, DHX30, DHX9, DICER1, DIXDC1, DKK3, DLD, DLG1, DLG2, DLG3, DLG4, DLGAP4, DLST, DMD, DMKN, DMTF1, DNAH11, DNAJA1, DNAJA2, DNAJB1, DNAJB11, DNAJB5, DNAJB6, DNAJC15, DNAJC6, DNAJC7, DNAJC8, DNER, DNM2, DNTTIP2, DOCK1, DOCK2, DOCK3, DOCK6, DOCK7, DPYSL2, DPYSL3, DRAP1, DSC2, DSEL, DSG2, DSP, DTX2, DUSP11, DUSP6, DUSP7, DVL3, DYNC1H1, DYNC1I2, DYRK1A, DZIP1, DZIP3, E2F4, EBI3, ECI2, ECM1, ECPAS, EEF1B2, EEF1D, EEF1G, EEF2, EEFSEC, EFEMP1, EHBP1, EHD1, EIF2A, EIF2AK2, EIF2B5, EIF2S2, EIF3A, EIF3B, EIF3C, EIF3G, EIF3H, EIF3L, EIF4B, EIF4G2, EIF4G3, EIF5A, EIF5B, ELAC2, ELAVL3, ELF1, ELMO2, ELP1, ELP4, EMC2, EMILIN1, EMP2, ENAH, ENC1, ENG, ENO1, ENO2, EP400, EPAS1, EPB41L2, EPB41L3, EPHB4, EPN1, EPN2, EPS15, EPS8, EPS8L2, ERBIN, ERC1, ERLEC1, ERMN, ESRRB, ETAA1, ETNK1, ETS2, ETV6, EWSR1, EXOC4, EXOC5, EXOC6, EXOC7, EXOSC10, EXPH5, F13A1, FAABTP, FAM13C, FAM3C, FAM53B, FANCM, FASN, FBLIM1, FBLN5, FBN1, FBXL5, FBXO7, FCGBP, FDFT1, FDPS, FEZ1, FGA, FGB, FGD6, FHL3, FHL5, FILIP1, FKBP15, FKBP2, FKBP5, FLI1, FLII, FLNB, FLNC, FLOT1, FLOT2, FMN2, FMNL2, FMR1, FNBP1, FNBP1L, FNBP4, FOCAD, FOSB, FOXJ2, FRMD4B, FRMPD2, FTL, FTSJ3, FUBP3, FUNDC2, FUS, FXR1, FXR2, FYCO1, FZD1, FZR1, GAB2, GABARAP, GABRA1, GABRD, GAD1, GADD45GIP1, GALNT5, GAP43, GAPDH, GAR1, GARRE1, GAS7, GATA3, GATM, GBA2, GCC1, GCC2, GCSH, GDI1, GFAP, GGA2, GGA3, GHITM, GIGYF1, GIGYF2, GIPC2, GIT1, GKAP1, GLOD4, GLRX3, GLUL, GLYCTK, GNAO1, GNAS, GNB5, GOLGA2, GOLGA3, GOLGA4, GOLGB1, GOLIM4, GORASP2, GOSR1, GOT2, GP5, GPBP1L1, GPI, GPM6B, GPR155, GPR37L1, GPS1, GPS2, GPSM1, GPSM2, GPSM3, GPX1, GPX3, GRB2, GRIK5, GRIN1, GRINA, GRIPAP1, GRK4, GRN, GRSF1, GSN, GSPT1, GSTP1, GTF2E1, GTF2F1, GTF2I, GTF3C1, H1-0, H2AC20, H3-3A, HADHB, HARS1, HAX1, HBA2, HCFC1, HCLS1, HDAC9, HDGFL3, HDLBP, HECA, HECTD1, HECW1, HECW2, HEG1, HERC1, HERC2, HERPUD1, HGS, HIGD1A, HIP1R, HIPK1, HIPK2, HIPK3, HIVEP1, HIVEP2, HLA-A, HLA-B, HLA-C, HLA-DRA, HLA-DRB1, HLA-E, HMGB2, HMGN3, HMGXB4, HNRNPA1, HNRNPA2B1, HNRNPC, HNRNPD, HNRNPDL, HNRNPF, HNRNPK, HNRNPL, HNRNPM, HNRNPR, HNRNPU, HNRNPUL1, HPCAL4, HPRT1, HSD17B12, HSF2BP, HSP90AB1, HSPA1A, HSPA1B, HSPA2, HSPA4, HSPA4L, HSPA5, HSPA8, HSPB1, HSPB2, HSPD1, HSPG2, HSPH1, HTATSF1, HYAL3, HYOU1, HYPK, IARS1, ICAM5, IDI1, IFRD1, IFT57, IGFBP5, IK, IL13RA1, IL17RE, IL32, IL4R, ILF3, IMMT, ING4, ING5, IPO5, IPO7, IQGAP1, IQGAP2, IRAK1, ISG15, ISL1, ITGA1, ITGA2, ITGA5, ITGA6, ITGAE, ITGAL, ITGB1, ITGB4, ITGB8, ITM2A, ITM2B, ITPKB, ITPRID2, ITSN1, ITSN2, IYD, JAG1, JAK1, JAM2, JCAD, JCHAIN, JMY, JUN, KANK1, KANK2, KAT5, KAT6A, KAT6B, KAT7, KATNIP, KCNIP3, KCNJ15, KCNJ16, KDM1A, KDM4C, KDM6A, KDM6B, KHDC4, KHSRP, KIAA0513, KIAA0930, KIAA1217, KIAA1328, KIF17, KIF1A, KIF1B, KIF1C, KIF21A, KIF21B, KIF3B, KIF5A, KIF5B, KIF5C, KIFAP3, KIFC2, KIRREL3, KLC1, KLF10, KLF4, KLHDC2, KLHL2, KLHL24, KLHL28, KMT2A, KMT2C, KMT5B, KPNA1, KPNA2, KPNA3, KPNA4, KPNB1, KRR1, KRT15, KRT18, KRT20, KRT8, KTN1, LAMA3, LAMA4, LAMB1, LAMB2, LAMB3, LAMC1, LAMC2, LAMP2, LAMTOR3, LAP3, LAPTM4A, LAPTM5, LARS1, LASP1, LDLR, LENG8, LGALS3, LGALS4, LGTN, LIG1, LIMS1, LIMS2, LIN9, LMAN1, LMNA, LMNB1, LMO4, LNX2, LPCAT3, LPIN2, LRP1, LRP1B, LRP2, LRP4, LRPAP1, LRPPRC, LRRC4B, LRRC59, LRRFIP2, LSM8, LTBP1, LTBP3, LTBP4, LTF, LUC7L2, LUC7L3, LZTS2, MAD1L1, MADD, MAEA, MAGEF1, MAGI3, MAL2, MAN1A1, MAP1A, MAP1B, MAP3K4, MAP3K5, MAP3K7, MAP4, MAP4K3, MAP4K4, MAP7, MAPK14, MAPK6, MAPK8IP2, MAPK8IP3, MAPKAPK2, MARCHF6, MARK2, MARK3, MAST2, MAT2B, MATN2, MATR3, MAZ, MBD3, MBD5, MBP, MCAM, MCM2, MCM3, MCRS1, MDC1, MDM2, MDN1, ME2, MED1, MED14, MED19, MED25, MED28, MEF2A, MEGF8, MEIS1, METAP2, MGAT4B, MGRN1, MIB1, MICAL1, MICALL1, MIEF2, MIER1, MITF, MKI67, MKRN1, MLF1, MLLT11, MMP1, MMP8, MMRN2, MOG, MORF4L2, MORN2, MPHOSPH8, MPHOSPH9, MPZL1, MRPL47, MRPL57, MRPS14, MRPS15, MRPS27, MRTFB, MS4A12, MS4A6A, MSANTD4, MSH3, MSH6, MSN, MT-CO2, MT-ND1, MT-ND5, MT-ND6, MT2A, MT3, MTA2, MTF1, MTHFD1, MTHFR, MTRF1, MTRF1L, MTX2, MUC1, MUC13, MUC2, MUC4, MUC5B, MVP, MYB, MYBL2, MYBPC1, MYC, MYCBP2, MYH1, MYH10, MYH11, MYH14, MYH2, MYH7, MYH7B, MYH9, MYLK, MYO10, MYO18A, MYO1D, MYO3A, MYO5A, MYT1L, NACA, NAIP, NAMPT, NAP1L1, NAP1L4, NAP1L5, NAPA, NAPB, NAPG, NASP, NAV1, NBPF12, NBPF14, NCAM2, NCK1, NCK2, NCKAP1, NCOA3, NCOA4, NCOA6, NCOA7, NCOR1, NCOR2, NDFIP1, NDRG2, NDST1, NDST2, NDUFS1, NDUFS5, NDUFS8, NECAB1, NEFL, NEFM, NELFB, NELL1, NELL2, NEMF, NEXN, NF2, NFASC, NFATC1, NFATC3, NFE2L1, NFE2L3, NFIA, NFIX, NFKB1, NFX1, NID1, NIN, NKTR, NLGN2, NMI, NMT2, NOB1, NONO, NOP53, NOTCH1, NOTCH2, NOTCH3, NPAT, NPM1, NPM3, NR2C1, NRAP, NRBP1, NRCAM, NRDC, NRP1, NRXN1, NRXN2, NT5DC1, NUCB1, NUCB2, NUCLEOLIN, NUDCD1, NUDT12, NUMA1, NUMBL, NUP133, NUP153, NUP155, NUP214, NUP58, NUP62, NUP98, OAZ1, OBSCN, OCIAD1, OCLN, OFD1, OGA, OGFR, OGT, OLFM1, OLIG2, OPTN, OS9, OSBP, OSBPL11, OSBPL2, OSR1, OSTF1, OTUB1, OXCT1, OXR1, P4HA1, P4HB, PA2G4, PABPC1, PACS1, PACSIN1, PACSIN2, PAIP1, PAK2, PALM2AKAP2, PALS1, PANX2, PAPPA, PARD3, PARP4, PASK, PATJ, PBRM1, PBX1, PBXIP1, PCBP1, PCBP2, PCDH1, PCDHGA12, PCDHGC5, PCF11, PCM1, PCYT1A, PCYT1B, PDCD11, PDCD4, PDCD6IP, PDE4B, PDE4DIP, PDHA1, PDIA3, PDIA6, PDK2, PDZD8, PDZRN3, PEA15, PEG3, PER1, PERP, PEX5, PFAS, PFN1, PGD, PHC3, PHF12, PHF14, PHF2, PHF20L1, PHLDB1, PHLDB2, PI4KB, PIAS1, PICALM, PICK1, PIEZO1, PIGR, PIK3C2A, PIK3C2B, PIK3C3, PIK3R1, PILRA, PIN1, PIP, PISD, PITHD1, PKD1, PKD1L2, PKD2, PKM, PKN2, PKP1, PKP2, PLAGL1, PLCB1, PLCB3, PLCG1, PLEKHA6, PLEKHB1, PLEKHB2, PLEKHG3, PLEKHH1, PLEKHO1, PLIN1, PLOD3, PLPP3, PLPPR4, PLS3, PLXNB1, PML, PMP22, PNLIP, PNN, PNPLA2, POGZ, POLD2, POLE3, POLR2A, POLR2D, POM121, POU2F1, POU2F2, PPFIA1, PPFIA2, PPFIA4, PPIB, PPIG, PPL, PPM1F, PPP1CB, PPP1CC, PPP1R10, PPP1R12B, PPP1R13B, PPP1R16B, PPP1R3F, PPP1R7, PPP1R9A, PPP1R9B, PPP2R3A, PPP4R1, PPP5C, PPP6R1, PRDM15, PRDM2, PRDX3, PRDX5, PREP, PRICKLE1, PRICKLE2, PRKAB1, PRKAR1A, PRKAR2A, PRKCSH, PRKDC, PRMT3, PRNP, PRPF3, PRPF40A, PRPF8, PRR12, PRRC2A, PRRC2C, PRSS3, PSAP, PSAT1, PSD, PSMA3, PSMA5, PSMC1, PSMC6, PSMD1, PSMD12, PSMD13, PSMD2, PSMD4, PSME3, PSME3IP1, PTGES2, PTK2, PTK7, PTMA, PTN, PTPN11, PTPN12, PTPN13, PTPN23, PTPRA, PTPRF, PTPRJ, PTPRN, PTPRN2, PTPRS, PTPRZ1, PTTG1, PUF60, PUM1, PUM2, PXK, PYCR2, PYGB, RAB11FIP4, RAB1A, RAB22A, RAB2A, RAB36, RAB3A, RAB6B, RABEP1, RAC1, RACK1, RAD21, RAD23B, RAD50, RALBP1, RANBP1, RANBP10, RANBP2, RANBP6, RANBP9, RAPGEF2, RAPGEF4, RAPGEF5, RASA1, RASGRF1, RASGRP2, RB1, RBBP6, RBFOX1, RBM10, RBM23, RBM25, RBM27, RBM3, RBM39, RBM5, RBM8A, RBPJL, RCAN2, RCHY1, RCN1, RCN3, RDX, RELT, REPS2, RGL2, RGPD8, RGS3, RGS6, RHOA, RHOC, RHOF, RIF1, RIN1, RINT1, RIOK2, RIPK1, RLF, RLIM, RNASE1, RND3, RNF10, RNF111, RNF13, RNF144B, RNF19A, RNF2, RNF4, RNF40, RNF41, RNF6, RNF7, RNPS1, RO60, ROCK1, ROCK2, RORA, RPA2, RPEL1, RPH3A, RPL10, RPL12, RPL14, RPL15, RPL17, RPL19, RPL22, RPL23, RPL23A, RPL28, RPL3, RPL31, RPL32, RPL35, RPL36A, RPL37, RPL37A, RPL5, RPL6, RPL7, RPL7A, RPL8, RPL9, RPN2, RPS15, RPS15A, RPS17, RPS19, RPS2, RPS21, RPS23, RPS25, RPS27, RPS27A, RPS3, RPS3A, RPS6, RPS7, RPS9, RPSA, RRBP1, RSPH3, RTF1, RTKN2, RTL8C, RTN1, RTN3, RYBP, RYR2, S100A10, SAFB, SAFB2, SAMD4A, SAMHD1, SAP18, SART1, SART3, SASH1, SATB1, SBDS, SCAF8, SCAMP1, SCAMP4, SCD, SCG2, SCG3, SCN1B, SCOC, SCRIB, SCRT1, SDC2, SDCBP, SDCBP2, SDCCAG8, SDK1, SEC13, SEC23B, SEC23IP, SEC24B, SEC24C, SEC31A, SEC62, SECTM1, SEL1L, SEMA6A, SEPHS1, SEPTIN2, SEPTIN4, SERBP1, SERINC2, SERINC3, SERPINB6, SERPINE2, SERTAD2, SESTD1, SETD2, SETDB1, SEZ6L, SF3A1, SF3A3, SF3B2, SF3B3, SFN, SFPQ, SFTPD, SGCE, SGK3, SGTA, SH3BP2, SH3BP4, SH3BP5, SH3GLB1, SH3KBP1, SH3PXD2A, SH3RF1, SHANK3, SHC1, SHISA5, SHMT2, SHROOM2, SIN3A, SIPA1, SIPA1L1, SIPA1L2, SIRPA, SIRT3, SKIC3, SLA, SLC11A2, SLC16A4, SLC1A3, SLC20A2, SLC25A1, SLC25A32, SLC25A6, SLC26A3, SLC27A2, SLC37A2, SLC4A10, SLC4A1AP, SLC8A1, SLC8A2, SLCO4C1, SLIT1, SLIT3, SLMAP, SLU7, SMAD1, SMARCA1, SMARCA2, SMARCA5, SMARCC2, SMARCD3, SMARCE1, SMC2, SMC3, SMC4, SMC6, SMCR8, SMPD1, SMPDL3A, SMYD3, SNAP25, SNAP29, SNCA, SNCG, SND1, SNPH, SNRNP200, SNRNP70, SNRPA, SNW1, SNX1, SNX13, SNX27, SNX5, SNX9, SOCS3, SON, SORBS1, SORBS2, SORBS3, SP1, SPAG17, SPAG5, SPAG9, SPARC, SPARCL1, SPATA7, SPATS2L, SPECC1, SPIDR, SPOCK1, SPOCK3, SPP1, SPPL2A, SPRED1, SPRED2, SPRY2, SPTB, SPTBN4, SPTLC1, SPTLC2, SQOR, SQSTM1, SRC, SRCIN1, SREBF2, SREK1, SRF, SRGAP2, SRP14, SRP54, SRP72, SRPK2, SRPRA, SRPRB, SRRM2, SRRT, SRSF1, SRSF11, SRSF2, SS18, SSH2, SSNA1, SSR2, SSX2IP, ST13, ST14, STARD9, STAT4, STAT6, STAU1, STIP1, STK10, STK11, STK26, STK4, STMN4, STOML2, STON2, STRN3, STRN4, STX16, STX17, STX1A, STX1B, STX5, SUCLG2, SUGP2, SULF2, SUMO2, SUPT20H, SURF6, SUSD2, SV2A, SVIL, SYAP1, SYNCRIP, SYNE2, SYNM, SYNPO, SYNPO2, SYP, SYT1, SYTL2, SYVN1, TAB2, TAC1, TADA3, TAF15, TAF7, TAGLN2, TALDO1, TAOK3, TAX1BP1, TBC1D3, TBCA, TBX2, TBX3, TCERG1, TCF21, TCIRG1, TDG, TDO2, TDRD7, TDRKH, TEKT3, TENM2, TERF1, TERF2, TERF2IP, TES, TF, TFAM, TFE3, TFEB, TFIP11, TGFB1I1, TGM4, THBS1, THRA, THRAP3, THRB, TIAL1, TIAM1, TIMM44, TIMP3, TINAGL1, TINF2, TJP1, TJP2, TKT, TLK1, TLN1, TLN2, TM9SF2, TM9SF3, TMBIM4, TMEM120A, TMX1, TMX4, TNC, TNFAIP8, TNIK, TNIP2, TNKS, TNKS2, TNPO1, TNPO2, TNRC6A, TNS1, TOB1, TOLLIP, TOP2B, TP53BP2, TPI1, TPM1, TPM2, TPM3, TPM4, TPR, TPT1, TRA2B, TRAF6, TRAK1, TRAK2, TRAP1, TRAPPC4, TRIM14, TRIM16, TRIM23, TRIM28, TRIM3, TRIM44, TRIM45, TRIM50, TRIM9, TRIO, TRIP10, TRIP11, TRIP12, TRIP13, TRIP4, TRIP6, TRMT112, TRPM1, TSC2, TSHZ1, TSPAN7, TSPYL1, TSPYL4, TTC1, TTC14, TTC3, TTN, TTR, TUBA1C, TUBA8, TUBB, TULP4, TWF1, TXN, TXNIP, TXNL1, U2AF2, U2SURP, UACA, UAP1, UBA2, UBA52, UBB, UBE2D2, UBE2D3, UBE2E1, UBE2I, UBE2K, UBE2Q1, UBOX5, UBP1, UBR4, UBTF, UBXN6, UGGT1, UIMC1, UMOD, UNC13A, UNC13C, UNC5B, UPF2, UPF3A, UPF3B, UQCRB, URGCP, USF2, USH1C, USO1, USP11, USP22, USP5, UTP14C, UTP3, UTRN, UVRAG, VAMP2, VAPB, VAV2, VCAN, VCL, VCP, VGF, VIM, VPS13C, VPS35, VPS39, VTI1A, VWA8, VWF, WAC, WAPL, WARS1, WASF3, WASHC4, WBP2, WDR33, WFS1, WIPF1, WNK1, WNK2, WNK4, WSB1, WWC1, XAB2, XPO6, XPO7, XPOT, YAP1, YKT6, YME1L1, YTHDF2, YWHAB, YWHAE, YWHAG, YWHAQ, ZBTB11, ZBTB4, ZBTB5, ZC3H13, ZC3H3, ZCCHC14, ZCCHC2, ZDHHC8, ZFHX3, ZFHX4, ZFP36, ZFP36L1, ZFP36L2, ZFR, ZHX1, ZMAT3, ZMIZ1, ZMYM2, ZMYM4, ZMYM6, ZNF106, ZNF135, ZNF141, ZNF148, ZNF165, ZNF189, ZNF20, ZNF222, ZNF226, ZNF234, ZNF236, ZNF24, ZNF248, ZNF253, ZNF254, ZNF28, ZNF292, ZNF354C, ZNF395, ZNF398, ZNF410, ZNF423, ZNF506, ZNF526, ZNF527, ZNF532, ZNF587, ZNF593, ZNF597, ZNF621, ZNF622, ZNF655, ZNF91, ZPR1, ZSWIM8, ZWINT, ZYX
